Paper: PMC4249963
Source: Rummagene, which extracts columns of genes from supplementary tables. Genes are given as human symbols even where the study used another organism, and not in the table's order.

Column: pone.0113649.s008.pdf-0-Unnamed_0; pone.0113649.s008.pdf-1-Unnamed_0
Caption: them, there were 35 genes whose functions are related to cell adhesion and migration (**Table. S4**)  35 genes related to cell adhension and migration of all the 69 changed genes. (PDF)  Click here for additional data file
Genes (35): KCNS2 ATP2C1 TMEM39B TMEM170A COL14A1 TAAR5 DLG1 SSR3 TMEM35A OXR1 RINT1 RCN3 QSOX1 VWCE MMP14 DDN RACGAP1 SLC2A3 MRPL9 NPSR1 COPG2 ADAM9 LLGL1 NPM3 KCNC4 NCLN SIGLEC7 PDE4DIP BRI3 TUBA4A SMOC1 H2BC21 APOC1 OR10C1 TNNI1

Column: pone.0113649.s007.pdf-0-Unnamed_0; pone.0113649.s007.pdf-1-Unnamed_0
Caption: of 51 genes was found significantly up-regulated (Table. S2) and down-regulated in 18 genes (**Table. S3**)  Down-regulated genes from nude mice tumors with the treatment of nifedipine compared with CMC-Na. (PDF)  Click here for additional data file
Genes (18): WARS1 ATP2C1 EIF4H RACGAP1 RINT1 SLC2A3 MSMO1 OXR1 FASTKD1 DLG1 DTD2 KAT6A IFRD1 TMEM170A GFM2 H2BC21 ADAM9 SSR3

Column: pone.0113649.s006.pdf-0-Unnamed_0; pone.0113649.s006.pdf-1-Unnamed_0
Caption: (Fig. 6a). In tumor tissue gene expression of 51 genes was found significantly up-regulated (**Table. S2**)  Up-regulated genes from nude mice tumors with the treatment of nifedipine compared with CMC-Na. (PDF)  Click here for additional data file
Genes (33): BRI3 PDE4DIP ASIC3 COPG2 COL14A1 MRPL9 TMEM35A NPSR1 SMOC1 SLC22A31 TRIM3 VWCE MMP14 MMS22L APOC1 OR10C1 NCLN TAAR5 ANKMY1 TUBA4A KCNC4 TMEM39B KCNS2 IRF2BPL TNNI1 SUPT6H RNF187 SIGLEC7 RCN3 NPM3 LLGL1 DDN QSOX1
